Source: Rummagene, which extracts columns of genes from supplementary tables. Genes are given as human symbols even where the study used another organism, and not in the table's order.

Genes (11): AFP, CENPI, DRC10, LRRC46, MAEL, PRAME, PRND, SMC1B, TIGD3, TSSK6, ZNF541
Column: hc9-9-e0659.nxml-TABLE_1-Gene

Paper: PMC11868434
